Paper: PMC2901557
Source: Rummagene, which extracts columns of genes from supplementary tables. Genes are given as human symbols even where the study used another organism, and not in the table's order.

Column: v1.xml-TABLE_1-GeneSymbol
Genes (7): ALOX15B, STAU2, HEY1, TSC22D3, PTEN, MAP2, SYNPO2
